Paper: PMC9597470 (part 5 of 11)
Gene lists read by software from the paper's tables and supplementary files (Rummagene). Names were converted to human gene symbols, whatever the organism studied; row order is not kept.

Column: Table_4.XLSX-Neuronal_cell_type_specific-Unnamed_6
Caption: (Voineagu et al., 2011; Werling et al., 2016; Figure 2A, Supplementary Figure 3, and **Supplementary Table 4**)  Click here for additional data file
Genes (30): ACTR2, ADAMTS17, ADRB1, ARPP19, BEND4, CHEK1, CRH, FBXO27, FGF12, FSTL5, GABRD, GALNTL6, GPR155, GRIP1, ICAM5, IKZF1, IQCJ-SCHIP1, KCNIP4, NXPH1, PHACTR1, PITPNM1, RALYL, RPRM, RXFP1, SEMA3E, SORCS1, SPOCK2, SYP, TBR1, TIAM2

Column: Table_4.XLSX-Neuronal_cell_type_specific-Unnamed_7
Caption: (Voineagu et al., 2011; Werling et al., 2016; Figure 2A, Supplementary Figure 3, and **Supplementary Table 4**)  Click here for additional data file
Genes (28): ACTR3, ADAR, AGBL4, ASCL1, BCL11B, CAMK2D, CBLN1, CLSTN2, EFNB2, ERBB4, FAM81A, FZD5, GABRG2, GPR158, GRIK1, HS3ST4, IQGAP2, KCNH3, LPCAT1, MAP1B, MGAT4A, NAV3, NXPH1, PDE1B, RBFOX1, SEMA3A, SST, STMN2

Column: Table_4.XLSX-Neuronal_cell_type_specific-Unnamed_8
Caption: (Voineagu et al., 2011; Werling et al., 2016; Figure 2A, Supplementary Figure 3, and **Supplementary Table 4**)  Click here for additional data file
Genes (29): ADRA2A, AFAP1, AKAP6, BCL11A, COQ8A, CREG2, GAD1, HTR2C, KCNIP4, KCNQ5, KCNV1, KIF22, NEUROD2, NTNG1, PDE1B, PLD5, R3HDM1, RAB3A, RGS4, RIN1, RXRG, SASH1, SHF, SNAP25, SPTSSB, SV2B, SYNPR, TSHZ2, WNT7A

Column: Table_4.XLSX-Neuronal_cell_type_specific-Unnamed_9
Caption: (Voineagu et al., 2011; Werling et al., 2016; Figure 2A, Supplementary Figure 3, and **Supplementary Table 4**)  Click here for additional data file
Genes (31): ABCA5, ADARB2, ADD2, AGTPBP1, ANKRD13D, BEX1, CBLN2, CENPF, CNIH3, CSDC2, CSMD1, DLC1, DNAJC12, FGF13, GAD2, GAS2L3, GRIK2, HS3ST2, HTR2A, KCNA2, KCNIP4, MATK, NDNF, NEUROD6, RPH3A, SATB2, SLIT2, SPIRE1, TMEM59L, ZNF503, ZNF804B

Column: Table_4.XLSX-Neuronal_cell_type_specific-Unnamed_10
Caption: (Voineagu et al., 2011; Werling et al., 2016; Figure 2A, Supplementary Figure 3, and **Supplementary Table 4**)  Click here for additional data file
Genes (29): ABTB3, ADRA1D, AKAP7, APOA1, CALB1, CAMK2A, CELF2, CHRM3, CYGB, DGKB, DPP10, EPHA5, FSTL4, GAD2, GAPDH, LNX2, MAL2, MEIS2, MYO5B, OGDHL, POU6F2, RGS4, ROBO1, RTN3, SHISA2, SLC5A7, TBR1, TENM1, WEE1

Column: Table_4.XLSX-Neuronal_cell_type_specific-Unnamed_11
Caption: (Voineagu et al., 2011; Werling et al., 2016; Figure 2A, Supplementary Figure 3, and **Supplementary Table 4**)  Click here for additional data file
Genes (29): ADRA2C, AGBL4, ALG2, ARG2, CPLX1, CPNE4, CYGB, DMD, EIF4EBP1, EML1, ERC1, FOXP2, GAD2, GRIA4, GRIK1, LDB2, MARK1, MKI67, PDZRN3, RAB3B, RTN1, RTN4, RXFP1, SHH, SLC6A1, STMN2, SYTL2, TRPC3, ZNF385D

Column: Table_4.XLSX-Neuronal_cell_type_specific-Unnamed_12
Caption: (Voineagu et al., 2011; Werling et al., 2016; Figure 2A, Supplementary Figure 3, and **Supplementary Table 4**)  Click here for additional data file
Genes (30): AFF3, ALK, ARHGAP15, CCSER1, CDH13, CNTNAP2, CTNNA2, DGKB, DRAXIN, EMX1, GABRA5, GNG13, GPR158, GRIN2A, GRIP1, HS3ST2, LGR4, NXPH2, PCDHB15, PCP4, PDYN, PDZRN4, PROX1, SEMA3A, SLC12A5, SLC30A3, STIL, STMN1, THY1, TIAM2

Column: Table_4.XLSX-Neuronal_cell_type_specific-Unnamed_13
Caption: (Voineagu et al., 2011; Werling et al., 2016; Figure 2A, Supplementary Figure 3, and **Supplementary Table 4**)  Click here for additional data file
Genes (28): ACHE, AGAP3, ANK1, ARHGAP20, CALM3, CXCL14, GCNT4, HTR5A, KCNA1, KCNA6, KCNC2, MAB21L1, MN1, NELL1, NTRK1, NTS, PIK3R1, PPIP5K1, RBMS3, ROBO2, SCUBE1, SHB, SLC8A1, STX1A, STXBP5L, TPX2, TSHZ3, TUBA1B

Column: Table_4.XLSX-Neuronal_cell_type_specific-Unnamed_14
Caption: (Voineagu et al., 2011; Werling et al., 2016; Figure 2A, Supplementary Figure 3, and **Supplementary Table 4**)  Click here for additional data file
Genes (31): AGFG2, ANKRD34B, ARHGAP32, CAPN6, COL25A1, DTNA, EGFR, ENC1, FNDC5, FOXG1, GABRA1, ISLR2, KALRN, KCNAB1, KCNQ5, LRRTM4, MATK, NECTIN3, NELL2, NEUROD1, NRXN2, NRXN3, OLFM3, PDGFC, SATB2, SLC60A1, SPOCK3, STEAP2, THSD7A, WDR76, YWHAH

Column: Table_4.XLSX-Neuronal_cell_type_specific-Unnamed_15
Caption: (Voineagu et al., 2011; Werling et al., 2016; Figure 2A, Supplementary Figure 3, and **Supplementary Table 4**)  Click here for additional data file
Genes (31): AHI1, ANKRD55, ARHGAP36, ARL4D, BCL11A, CALM1, CHN1, CYP46A1, DPP10, DTL, ENPP5, EPHA6, EXTL1, FAT4, GAD1, GALNT14, GRIN2A, GRIP1, IQCJ-SCHIP1, KIT, LINGO2, LNX1, PCP4, PTPRD, SATB2, SIAE, SLC44A5, SLIT1, SPOCK3, SV2B, ZNF804A

Column: Table_4.XLSX-Neuronal_cell_type_specific-Unnamed_16
Caption: (Voineagu et al., 2011; Werling et al., 2016; Figure 2A, Supplementary Figure 3, and **Supplementary Table 4**)  Click here for additional data file
Genes (28): ALOX12B, ANKRD6, ARPP19, BIN1, CASZ1, CELF2, DCX, DLGAP1, FBXW8, GABRB2, GPR88, GRIN3A, HSP90AB1, KCNC2, KHDRBS2, LDB2, MARK1, MMP24, RYR2, SCUBE1, SLC24A3, SLC6A1, SOX5, SPOCK2, SYTL2, TESPA1, USP45, ZNF536

Column: Table_4.XLSX-Neuronal_cell_type_specific-Unnamed_17
Caption: (Voineagu et al., 2011; Werling et al., 2016; Figure 2A, Supplementary Figure 3, and **Supplementary Table 4**)  Click here for additional data file
Genes (29): AFF3, ALOXE3, APBA1, ARPP21, AVPI1, CALB2, CELF4, CLSTN2, CNTNAP2, CSMD1, CXCL14, EPHA3, GNPTAB, GRIK4, KIT, LOX, NRGN, OLFM1, PCP4, POU6F2, PPP2R2C, R3HDM1, RAI14, SIAH3, SPARCL1, SYT1, SYT10, TUBA1B, XKR4

Column: Table_4.XLSX-Neuronal_cell_type_specific-Unnamed_18
Caption: (Voineagu et al., 2011; Werling et al., 2016; Figure 2A, Supplementary Figure 3, and **Supplementary Table 4**)  Click here for additional data file
Genes (30): AMZ1, ARAF, ASAP1, ATP1B1, CADPS2, CALY, CNNM1, CNR1, CRHBP, DLX5, DPP10, FREM1, GDA, KCNA1, LDB2, LMO7, MAP1B, NEBL, NFYA, NPR3, PLEKHA6, POLB, RIT2, RND3, ROBO2, SLC60A1, SOWAHA, TP53, TRMT9B, WDR47

Column: Table_4.XLSX-Neuronal_cell_type_specific-Unnamed_19
Caption: (Voineagu et al., 2011; Werling et al., 2016; Figure 2A, Supplementary Figure 3, and **Supplementary Table 4**)  Click here for additional data file
Genes (29): ACSL6, ANO5, ARHGAP24, ARPP21, ATP1A1, CA10, CAMK2A, CBLN2, CLSTN1, DGKB, ERBB4, GRIK4, ICAM5, KCNC2, LRP5, MPP3, MYO5B, MYT1L, NKAIN2, NME5, ONECUT2, PDE1B, POU3F4, RHBDL1, RIT2, RND1, SLC24A3, SNAP25, ZBTB18

Column: Table_4.XLSX-Neuronal_cell_type_specific-Unnamed_20
Caption: (Voineagu et al., 2011; Werling et al., 2016; Figure 2A, Supplementary Figure 3, and **Supplementary Table 4**)  Click here for additional data file
Genes (31): AP1S1, APLP2, ARMCX2, ATP2A2, BEX1, CADPS2, CAPN5, CDH9, CHN1, CXCR4, EBF1, FSTL5, GCNT4, GLCE, INPP4B, KSR2, MLIP, OSBPL10, PAPPA2, PTPRK, REPS2, SLC17A6, SLC22A10, SP8, STMN1, SYNE1, TAFA1, TMEM108, TMEM132C, TRPM3, VAT1L

Column: Table_4.XLSX-Neuronal_cell_type_specific-Unnamed_21
Caption: (Voineagu et al., 2011; Werling et al., 2016; Figure 2A, Supplementary Figure 3, and **Supplementary Table 4**)  Click here for additional data file
Genes (31): ALPK1, AP2B1, ARMCX4, ATP2B2, B3GALT2, B4GALT6, CCNB2, CDH12, CRHBP, DGKA, DISP2, ECEL1, ENC1, EPHB6, GRIK2, KALRN, KCNAB1, LAMP5, NALCN, NKAIN2, NPAS4, PITPNM2, RASGEF1A, RTN3, RXFP1, SHISA6, SYNPR, TCF4, TMEM59L, VWC2, YPEL1

Column: Table_4.XLSX-Neuronal_cell_type_specific-Unnamed_22
Caption: (Voineagu et al., 2011; Werling et al., 2016; Figure 2A, Supplementary Figure 3, and **Supplementary Table 4**)  Click here for additional data file
Genes (28): ALK, AP3B2, ARL4C, ARNT2, ATP6V1D, BUB1, CALB1, CRTAC1, DLGAP1, EPHX4, FAM131A, GPR6, KCNC1, KHDRBS3, MAP3K5, NBEA, NIPAL2, NR4A2, PLEKHG2, PPP2R2C, SARAF, SLC35F3, SYT16, TIAM2, TMEM163, TP73, VSNL1, ZNF536

Column: Table_4.XLSX-Neuronal_cell_type_specific-Unnamed_23
Caption: (Voineagu et al., 2011; Werling et al., 2016; Figure 2A, Supplementary Figure 3, and **Supplementary Table 4**)  Click here for additional data file
Genes (28): ADRA2A, AK5, AR, ARHGAP9, ARRB1, B4GALT2, CADPS2, CDC42EP3, CHRNA6, CRACDL, DRD2, ENTPD3, GPR22, GRIK1, GRIK3, HS6ST3, KCNH3, NRG1, NRGN, NRXN3, PERP, PRICKLE2, SEL1L3, SLC12A5, SOX1, TTC28, TUBB2A, WLS

Column: Table_4.XLSX-Neuronal_cell_type_specific-Unnamed_24
Caption: (Voineagu et al., 2011; Werling et al., 2016; Figure 2A, Supplementary Figure 3, and **Supplementary Table 4**)  Click here for additional data file
Genes (29): ALCAM, ARF1, ARX, ASIC2, BSN, CDK5R1, CRACDL, EIF4EBP1, EPHA7, FOXG1, FSTL4, GABRB2, GAD1, GPR158, HS3ST4, KIF11, LYRM9, PCDH11Y, POU3F4, PTPRM, RGS16, ROBO1, RTN1, SLIT3, SLITRK1, STRIP2, STT3B, TLE2, UCHL1

Column: Table_4.XLSX-Neuronal_cell_type_specific-Unnamed_25
Caption: (Voineagu et al., 2011; Werling et al., 2016; Figure 2A, Supplementary Figure 3, and **Supplementary Table 4**)  Click here for additional data file
Genes (31): ABLIM2, ARF5, ATCAY, ATP1B1, C2CD4C, DCAF6, EGR3, ELAVL2, ERBB4, FANCG, IL1RAPL2, KCNH7, KCNK3, KCTD8, KHDRBS2, LZTS1, OLFM1, PHACTR1, PRKCG, PROM1, PTCHD4, RALYL, RFX3, ROBO2, SPARCL1, SPX, STK10, STRIP2, TP53I11, VIP, YPEL4

Column: Table_4.XLSX-Neuronal_cell_type_specific-Unnamed_26
Caption: (Voineagu et al., 2011; Werling et al., 2016; Figure 2A, Supplementary Figure 3, and **Supplementary Table 4**)  Click here for additional data file
Genes (28): AK5, ALDOA, ARHGAP39, B4GALT5, CAMK1, DIRAS2, DOK5, FGF14, GABRB1, GLS2, ISLR2, KIAA1217, MEF2C, MGAT4C, MMAA, NELL2, NHSL3, PBX3, PLCH1, POLA1, PTPRD, RAPGEF2, SATB2, SCN4B, TINCR, TSPYL2, TTC28, ZNF385D

Column: Table_4.XLSX-Neuronal_cell_type_specific-Unnamed_27
Caption: (Voineagu et al., 2011; Werling et al., 2016; Figure 2A, Supplementary Figure 3, and **Supplementary Table 4**)  Click here for additional data file
Genes (30): AGBL4, ARHGEF28, ARL4D, BAIAP2L2, BEX3, CABP1, CHRM3, CNTN5, CPNE7, DPYSL3, DUSP3, EPHA5, GABRB2, GAD2, GFOD2, GRIN2A, HAPLN4, IGF1, KCNQ3, KHDRBS3, KIF26B, LUZP2, MME, NDST3, RIMS1, SSTR2, SYTL5, THY1, TMEM38A, ZNF43

Column: Table_4.XLSX-Neuronal_cell_type_specific-Unnamed_28
Caption: (Voineagu et al., 2011; Werling et al., 2016; Figure 2A, Supplementary Figure 3, and **Supplementary Table 4**)  Click here for additional data file
Genes (29): ABTB3, ARHGEF9, BAIAP3, CA10, CACNA1A, CDH11, CHRM3, CYP46A1, DLGAP2, EPDR1, EPHA3, FAM217B, FBXL7, GRIK3, MINK1, MMP16, NALCN, NRGN, NXPH4, PCSK2, PTPRM, RASAL1, SATB2, SDR42E1, SIAE, ST3GAL1, ST8SIA2, STMN2, ZEB2

Column: Table_4.XLSX-Neuronal_cell_type_specific-Unnamed_29
Caption: (Voineagu et al., 2011; Werling et al., 2016; Figure 2A, Supplementary Figure 3, and **Supplementary Table 4**)  Click here for additional data file
Genes (28): AKNA, ARL15, CACNA1I, CNTNAP3B, DLGAP2, DUSP4, DYNC2I2, FLRT2, GPR155, HROB, HSP90AA1, KCNAB1, KCTD16, KIF5A, LDB2, NT5C1A, PSMG1, PTPRO, RUNX1T1, SGCZ, SLA, SLC35F3, SNAP25, TAX1BP3, UCHL1, VAV2, VWC2, ZFPM2

Column: Table_4.XLSX-Neuronal_cell_type_specific-Unnamed_30
Caption: (Voineagu et al., 2011; Werling et al., 2016; Figure 2A, Supplementary Figure 3, and **Supplementary Table 4**)  Click here for additional data file
Genes (29): ADARB2, ARPC2, ARPP21, BCAT1, CACNB3, CALM3, CTSB, DPP10, EGFR, EPHA5, GPRIN3, KNL1, NHS, NPTN, PLP1, PRDM8, PTPRE, PTPRR, SCG2, SGTB, SLC17A6, SLC35F1, SLIT3, SOX11, ST3GAL1, TIAM1, TMEM45A, TUBB2A, VAMP1

Column: Table_4.XLSX-Neuronal_cell_type_specific-Unnamed_31
Caption: (Voineagu et al., 2011; Werling et al., 2016; Figure 2A, Supplementary Figure 3, and **Supplementary Table 4**)  Click here for additional data file
Genes (28): ADGRL2, ARL4D, ARSJ, BEAN1, CADM3, CCDC107, CHN1, DMTN, GAPDH, IL17RD, KHDRBS2, LRRTM2, MAPK8IP1, MLIP, NDRG4, PCDH11X, PGM2L1, POLD1, PRELID2, RGS6, RNLS, SH3BP5, STXBP6, SV2B, TRAF5, TSHZ3, TSPYL2, VSNL1

Column: Table_4.XLSX-Neuronal_cell_type_specific-Unnamed_32
Caption: (Voineagu et al., 2011; Werling et al., 2016; Figure 2A, Supplementary Figure 3, and **Supplementary Table 4**)  Click here for additional data file
Genes (30): ABRACL, ARHGAP32, ASAP2, ATP1A1, BEX3, BLCAP, CALML3, CXCL14, CYB561, DNER, EPHA4, FLRT2, FOXJ2, GPR158, GRID2, KCNIP2, N4BP2, NELL2, NPTN, NRG3, PDE3A, PITPNM3, PLCXD3, ROBO2, SERTM1, SV2B, TAPBP, TENM1, TTK, ZFHX3

Column: Table_4.XLSX-Neuronal_cell_type_specific-Unnamed_33
Caption: (Voineagu et al., 2011; Werling et al., 2016; Figure 2A, Supplementary Figure 3, and **Supplementary Table 4**)  Click here for additional data file
Genes (30): AFDN, ASPHD2, BMP3, CAMK2N1, CDC20, CX3CL1, DLX1, EPB41L4B, GABRA4, HNMT, KAZN, KCNK1, LINGO2, LMO3, NALCN, PDE1A, PDE4D, PHYHIP, PKM, RNF122, SCG2, SCN7A, SEMA3C, SLA, SLCO5A1, SPOCK3, TENM2, VAX1, YWHAG, ZNF385D

Column: Table_4.XLSX-Neuronal_cell_type_specific-Unnamed_34
Caption: (Voineagu et al., 2011; Werling et al., 2016; Figure 2A, Supplementary Figure 3, and **Supplementary Table 4**)  Click here for additional data file
Genes (30): ABTB3, AP1S2, ATCAY, B3GAT1, BACH1, CAMKK2, CD24, CDKL5, CHRM3, CLSTN1, EFNB1, GABRA1, GABRG3, ISLR2, NALCN, NEUROD2, OLFM3, PTPN3, PTPRK, PTPRT, RCAN3, RGS7, SARAF, SLC7A14, SNRPN, SOX1, SPOCK3, STEAP2, VSNL1, YWHAH

Column: Table_4.XLSX-Neuronal_cell_type_specific-Unnamed_35
Caption: (Voineagu et al., 2011; Werling et al., 2016; Figure 2A, Supplementary Figure 3, and **Supplementary Table 4**)  Click here for additional data file
Genes (28): ARHGDIG, ARPP21, B4GALNT1, BTBD2, CA10, CABP1, CCDC14, CYRIA, DLX1, ENC1, ENTPD3, KCNC4, KCNH1, KIF20A, LRRC4C, LRRTM4, NAPA, NEDD9, PRDM10, QTMAN, RAB3B, SDK1, SLC12A5, SV2B, SYT1, SYT4, TSPAN7, ZNF536

Column: Table_4.XLSX-Neuronal_cell_type_specific-Unnamed_36
Caption: (Voineagu et al., 2011; Werling et al., 2016; Figure 2A, Supplementary Figure 3, and **Supplementary Table 4**)  Click here for additional data file
Genes (29): ALK, ATP2B1, BAG4, C1QL1, CBLN2, CBX7, CCKBR, CDH18, DCAF6, EDIL3, EFNA5, ENC1, EPHA5, FBXO5, GRIN3A, HYCC1, LAMC2, LDAF1, LYRM9, MAP1LC3A, NHS, NOL4, NRG3, PRNP, RGS4, RPH3A, TENM3, WSCD2, ZNF711

Column: Table_4.XLSX-Neuronal_cell_type_specific-Unnamed_37
Caption: (Voineagu et al., 2011; Werling et al., 2016; Figure 2A, Supplementary Figure 3, and **Supplementary Table 4**)  Click here for additional data file
Genes (29): ALDH5A1, BCR, C8orf34, CACNG5, CDH18, DLGAP2, DUSP3, EFNA5, FARP1, GAP43, GAREM1, GRIK2, IRAG2, MAP1A, MSI1, NEUROG2, NKAIN2, NREP, PCDH11X, PLCXD3, PLD5, RXFP1, SCN2A, SELENOW, SERPINI1, SLIT3, SMOC2, SPOCK2, ZBTB7A

Column: Table_4.XLSX-Neuronal_cell_type_specific-Unnamed_38
Caption: (Voineagu et al., 2011; Werling et al., 2016; Figure 2A, Supplementary Figure 3, and **Supplementary Table 4**)  Click here for additional data file
Genes (29): BHLHE22, CALB2, CALM1, CCK, CELF1, CHRM4, CNTNAP2, DGKB, DLX2, EPB41L2, FOXG1, FRAS1, GRM1, ICAM5, L3MBTL3, LDB1, MLIP, MMP16, MRAP2, PAM, PLEC, RBMS3, RPH3A, SDK1, SLIT1, SYNPR, TRHDE, TSPAN6, TUBA8

Column: Table_4.XLSX-Neuronal_cell_type_specific-Unnamed_39
Caption: (Voineagu et al., 2011; Werling et al., 2016; Figure 2A, Supplementary Figure 3, and **Supplementary Table 4**)  Click here for additional data file
Genes (29): BRD9, CALCA, CCDC8, CDH12, CISH, CX3CL1, EPHA6, FAT4, FBXO25, GPR155, KCNF1, KCNT2, KIF26A, LRRTM4, MDGA2, NEFL, PCBD1, PLD3, PRUNE2, PTCHD4, PTPRM, RAB27B, RAPGEF4, REPS2, STX1A, TRIP13, TRPC4, ZNF385B, ZWILCH

Column: Table_4.XLSX-Neuronal_cell_type_specific-Unnamed_40
Caption: (Voineagu et al., 2011; Werling et al., 2016; Figure 2A, Supplementary Figure 3, and **Supplementary Table 4**)  Click here for additional data file
Genes (29): ABLIM3, ADCY2, AIM2, CAMK2D, CCK, CHL1, CHPF, CMPK2, CRACD, ENPP5, ERC2, FOXP1, GALNT9, HTR2A, KIRREL3, LRRC27, MAP7, ME1, OXR1, PBX1, POPDC1, PRNP, SKA3, SLC35D4, SLC6A1, SOX6, SRXN1, TSPAN7, ZNF385B

Column: Table_4.XLSX-Neuronal_cell_type_specific-Unnamed_41
Caption: (Voineagu et al., 2011; Werling et al., 2016; Figure 2A, Supplementary Figure 3, and **Supplementary Table 4**)  Click here for additional data file
Genes (28): AFDN, ANKRD50, BCL11A, C2CD2L, CACNA1B, CCNH, CNTNAP5, DAB1, FOXM1, GLRA3, HTR7, KCNH1, KHDRBS3, LAMP5, MUC1, NGFR, NOS1, PDE1A, PRDM2, RAPGEFL1, SCG5, SPARCL1, STXBP1, TAFA2, TENM1, TSPAN7, TUBA8, VGF

Column: Table_4.XLSX-Neuronal_cell_type_specific-Unnamed_42
Caption: (Voineagu et al., 2011; Werling et al., 2016; Figure 2A, Supplementary Figure 3, and **Supplementary Table 4**)  Click here for additional data file
Genes (29): C2CD4A, CDH7, CENPO, CHGB, CHN1, CNR1, CNTN5, COBL, CYRIA, DCC, DGKA, ENOX1, GALNTL6, GPR21, GPRC5B, GRIA4, HLF, MAF, MAGEL2, NBEA, NIPAL3, PBX1, PTPRE, SAMD5, SERINC1, SGTB, SNCA, TMEM130, TOX2

Column: Table_4.XLSX-Neuronal_cell_type_specific-Unnamed_43
Caption: (Voineagu et al., 2011; Werling et al., 2016; Figure 2A, Supplementary Figure 3, and **Supplementary Table 4**)  Click here for additional data file
Genes (28): ATP1A1, CACNA1E, CAMK4, CDS2, COBL, COL5A1, DACT1, E2F2, FGD1, GRIA4, ISLR2, KCNIP4, MCTP1, MYCN, NHSL3, NRIP3, NRXN3, PACSIN1, PBK, RALYL, SCG5, SCN2B, SEZ6L2, SLC12A5, SNRPN, TESC, TOX, VWC2L

Column: Table_4.XLSX-Neuronal_cell_type_specific-Unnamed_44
Caption: (Voineagu et al., 2011; Werling et al., 2016; Figure 2A, Supplementary Figure 3, and **Supplementary Table 4**)  Click here for additional data file
Genes (30): ANO3, ARHGAP10, ASPH, C8orf34, CACNG8, CELF6, COL6A1, CTTNBP2, EIF4A2, FAIM2, GABRB3, GRIP1, GRM2, HPRT1, KCNA1, LHFPL3, MAML3, MEX3B, MTUS2, NXN, P2RY1, PDZRN4, PPM1J, PPP2R2B, RASD2, RBMS3, RYR2, SGCD, SIK3, TUBA4A

Column: Table_4.XLSX-Neuronal_cell_type_specific-Unnamed_45
Caption: (Voineagu et al., 2011; Werling et al., 2016; Figure 2A, Supplementary Figure 3, and **Supplementary Table 4**)  Click here for additional data file
Genes (30): ADAMTS17, AFAP1, CADM2, CDH13, CDH18, CIB2, CORO2A, CRABP1, DLGAP2, GOT1, GRIK1, HS3ST4, IL1RAPL2, L3MBTL4, NFIB, NTS, PCDH15, PCSK1N, PRR11, RAP1GAP, RAP2A, RAPGEFL1, RASGEF1A, RASSF4, RYR3, SLC6A7, TMSB10, UNC13C, ZMAT4, ZNF277

Column: Table_4.XLSX-Neuronal_cell_type_specific-Unnamed_46
Caption: (Voineagu et al., 2011; Werling et al., 2016; Figure 2A, Supplementary Figure 3, and **Supplementary Table 4**)  Click here for additional data file
Genes (29): ADAM22, ATAT1, CAMSAP3, CIDEA, CMTM4, CPA2, CRY1, DCLK1, DOK5, EIF4A2, ENO2, FAM222A, GPC6, ICA1L, KCNAB2, LHX6, NFIB, POLE2, QTMAN, SGPP2, SLC24A3, SLC4A3, SLC9A9, SYNJ1, TOM1, TPPP3, UNC5D, VWC2, ZNF385D

Column: Table_4.XLSX-Neuronal_cell_type_specific-Unnamed_47
Caption: (Voineagu et al., 2011; Werling et al., 2016; Figure 2A, Supplementary Figure 3, and **Supplementary Table 4**)  Click here for additional data file
Genes (29): CAMTA2, CCNG2, CILP2, CPNE9, FHOD1, FRMD3, GALNTL6, GRM7, HECW1, LGI1, MBP, MICAL2, MYO5B, NIPAL2, NRG1, PDE4D, PDZD2, PELI1, PKP2, PPP2R5B, RAB3A, SETBP1, SGPP2, SKAP2, SLC17A7, SLC6A1, TAFA2, TEAD2, ZNF804A

Column: Table_4.XLSX-Neuronal_cell_type_specific-Unnamed_48
Caption: (Voineagu et al., 2011; Werling et al., 2016; Figure 2A, Supplementary Figure 3, and **Supplementary Table 4**)  Click here for additional data file
Genes (27): CASD1, CKB, CLNK, CMKLR2, CRHR1, HEPACAM, KLHL5, LINGO1, NELL1, NREP, NRIP2, PAPPA2, PARP16, PDE4D, PLK1, PRKCB, SCG2, SELENOW, SLA, SLC35F3, SYT9, TENM2, THSD7B, TMEM38A, TOLLIP, TP53I11, UBASH3B

Column: Table_4.XLSX-Neuronal_cell_type_specific-Unnamed_49
Caption: (Voineagu et al., 2011; Werling et al., 2016; Figure 2A, Supplementary Figure 3, and **Supplementary Table 4**)  Click here for additional data file
Genes (27): ADCY2, ADCY8, ALKBH6, CDK5R2, CNR1, CNTNAP4, CST6, CXXC4, DPP10, DPP4, FAM110B, FSTL4, GOT1, HES6, IGSF9, KLF12, MCUB, NEFM, PACSIN1, PCLO, RAB40B, RAP2A, SCN3A, SERINC1, SNRPN, SYNPR, YWHAG

Column: Table_4.XLSX-Neuronal_cell_type_specific-Unnamed_50
Caption: (Voineagu et al., 2011; Werling et al., 2016; Figure 2A, Supplementary Figure 3, and **Supplementary Table 4**)  Click here for additional data file
Genes (28): ANKRD55, BUB1B, CADPS, CCDC112, CHD5, CHRM3, CHRM4, CHRNA2, CNTN5, CPEB1, CRMP1, CUX1, CYP46A1, EPHX4, GRM2, HECW1, LRCH1, MAGI3, NDFIP1, NFIB, OGDHL, PITPNM3, PLEKHA5, PSAP, SEMA3C, SKAP2, TIAM1, TTR

Column: Table_4.XLSX-Neuronal_cell_type_specific-Unnamed_51
Caption: (Voineagu et al., 2011; Werling et al., 2016; Figure 2A, Supplementary Figure 3, and **Supplementary Table 4**)  Click here for additional data file
Genes (28): ARL4D, BACH2, CCDC32, CDH8, CDK2, CNTNAP3, COBL, CREG2, CWH43, CYP46A1, DPF3, ELAVL2, EPHA4, KCND1, KCNIP1, KLHL3, LIMCH1, PPFIA2, PREPL, RAPGEF4, RARB, RELL2, SHISA2, SNTG1, SOX1, SPRYD3, SYN1, TRHDE

Column: Table_4.XLSX-Neuronal_cell_type_specific-Unnamed_52
Caption: (Voineagu et al., 2011; Werling et al., 2016; Figure 2A, Supplementary Figure 3, and **Supplementary Table 4**)  Click here for additional data file
Genes (27): ASTN2, CAMK2A, CCDC85B, CEND1, CEP135, CHRM3, CHRM4, COL19A1, CYP26B1, DACT1, DLX2, FAIM2, GPR22, GRIN3A, KCNG3, MCU, ME1, NTSR1, OSBPL1A, PDGFD, SLC32A1, SPOCK3, SV2B, TOX, TPPP, TRHDE, TROAP

Column: Table_4.XLSX-Neuronal_cell_type_specific-Unnamed_53
Caption: (Voineagu et al., 2011; Werling et al., 2016; Figure 2A, Supplementary Figure 3, and **Supplementary Table 4**)  Click here for additional data file
Genes (26): ATP6AP2, ATRNL1, BDNF, CCDC88C, CCNDBP1, COL25A1, EGR3, ENPP5, FAT2, FMN1, GAP43, KIAA1549L, LBR, LCORL, MGAT4C, NAPB, OSBPL10, POU3F2, RAB3C, RELN, RORA, SERTAD4, SYN1, TIAM1, TMSB4X, UNC5D

Column: Table_4.XLSX-Neuronal_cell_type_specific-Unnamed_54
Caption: (Voineagu et al., 2011; Werling et al., 2016; Figure 2A, Supplementary Figure 3, and **Supplementary Table 4**)  Click here for additional data file
Genes (27): ADGRL2, ARL6IP6, ATP1A1, ATP1A3, CBLB, CCDC88C, COL26A1, DACT2, DCC, DNER, ENO2, FRMD4A, GOT1, LMO3, MACROD2, NDFIP2, NNAT, NOCT, PPP2R2C, RASGRF2, RERG, RGS4, ST6GALNAC5, ST6GALNAC6, SUOX, TMEM74, TRHDE

Column: Table_4.XLSX-Neuronal_cell_type_specific-Unnamed_55
Caption: (Voineagu et al., 2011; Werling et al., 2016; Figure 2A, Supplementary Figure 3, and **Supplementary Table 4**)  Click here for additional data file
Genes (27): ABCG4, AP1S2, BACH2, CAMK1D, CAMK2B, CDC25B, CNTN5, CNTNAP4, COPRS, DKKL1, DYNLL1, E2F5, FSTL4, GLRA3, GRIN2B, NETO1, OXR1, P4HA2, PCDHGC5, PEX5L, PLEKHA7, RASD2, RGS6, RIMS2, SORCS1, SOX6, TSKU

Column: Table_4.XLSX-Neuronal_cell_type_specific-Unnamed_56
Caption: (Voineagu et al., 2011; Werling et al., 2016; Figure 2A, Supplementary Figure 3, and **Supplementary Table 4**)  Click here for additional data file
Genes (28): B3GNT5, CACNA1E, CDC40, CRABP1, DOC2A, DOCK10, ENO2, FAIM2, HCN1, HCRTR2, KCNB2, LGI3, MCF2, NEFM, NETO2, NPTN, PENK, PPFIA2, PRELID2, RIMS2, RIN2, SCN5A, SERPINI1, SHB, TPD52L1, TSKU, WIF1, ZFPM2

Column: Table_4.XLSX-Neuronal_cell_type_specific-Unnamed_57
Caption: (Voineagu et al., 2011; Werling et al., 2016; Figure 2A, Supplementary Figure 3, and **Supplementary Table 4**)  Click here for additional data file
Genes (27): ACSL6, ADCY8, AQP4, CDK17, CDK4, CRHBP, DNM1, DOCK3, DPF1, DYNLL1, EPHA7, GABRG3, GPR161, GRM2, HSPB3, KAZN, KNDC1, LRP12, LZTS1, MC4R, OXR1, RASGRF2, RGS4, RUBCNL, SGPP2, SOX8, SPHKAP

Column: Table_4.XLSX-Neuronal_cell_type_specific-Unnamed_58
Caption: (Voineagu et al., 2011; Werling et al., 2016; Figure 2A, Supplementary Figure 3, and **Supplementary Table 4**)  Click here for additional data file
Genes (27): ADGRL2, ANO4, BHLHE41, CABP1, CACNB3, CDS1, CUL7, DTL, EIF3D, EPB41L4B, FSTL5, GABRB3, KCNA5, LGR4, LPL, NEFL, PIP5K1B, PKNOX2, PLK4, SETBP1, SEZ6, SLC7A4, STXBP1, SYT12, TMEM132D, ZCCHC14, ZNF488

Column: Table_4.XLSX-Neuronal_cell_type_specific-Unnamed_59
Caption: (Voineagu et al., 2011; Werling et al., 2016; Figure 2A, Supplementary Figure 3, and **Supplementary Table 4**)  Click here for additional data file
Genes (28): ACSL6, ANO4, ANTXR2, APP, ARHGAP20, BEND4, CACNA1B, CDH12, CELF1, CMTM4, CNDP1, CNTN6, DOCK10, DRD1, EPOP, FAM81A, HYCC1, MMP16, OXR1, PPARGC1A, PPP2R2C, PTPRT, RRAGD, RTL8B, S100B, SERPINI1, TMTC1, TUBA8

Column: Table_4.XLSX-Neuronal_cell_type_specific-Unnamed_60
Caption: (Voineagu et al., 2011; Werling et al., 2016; Figure 2A, Supplementary Figure 3, and **Supplementary Table 4**)  Click here for additional data file
Genes (26): ALDOC, ARAP2, ARL10, CELF6, CELSR2, CYGB, E2F1, EHD3, GABRG3, GPD1L, KCNC2, LINGO2, LRRC7, MYT1L, PGM2L1, PMFBP1, PPP2R3A, PSAP, RACGAP1, RPH3A, SGK1, STK32C, STPG1, UBTD2, VAV2, ZMAT3

Column: Table_4.XLSX-Neuronal_cell_type_specific-Unnamed_61
Caption: (Voineagu et al., 2011; Werling et al., 2016; Figure 2A, Supplementary Figure 3, and **Supplementary Table 4**)  Click here for additional data file
Genes (27): BEX2, CAMK1G, CHD3, CNTNAP1, CUBN, DCAF7, DTNA, EMX1, GRIA1, HECTD3, IDS, ITGA3, KCNH7, KIF26B, LATS1, LINGO2, LPCAT4, NR3C1, NR3C2, NYAP2, PLK2, RB1CC1, RFX3, SPSB4, SYNPR, TOLLIP, TTC9

Column: Table_4.XLSX-Neuronal_cell_type_specific-Unnamed_62
Caption: (Voineagu et al., 2011; Werling et al., 2016; Figure 2A, Supplementary Figure 3, and **Supplementary Table 4**)  Click here for additional data file
Genes (28): AFAP1, ASTN2, ATP2A2, CENPM, CHRD, CLSTN2, CNTN4, CNTNAP1, DCHS1, DIRAS1, DTNA, EDNRB, EPHA8, GRIK2, HERC6, KCTD2, L1CAM, LRFN5, MMS22L, NDRG4, NR4A3, OSBPL6, PGAM1, PTPRN, SEMA3A, SLC22A17, TENM3, TTLL12

Column: Table_4.XLSX-Neuronal_cell_type_specific-Unnamed_63
Caption: (Voineagu et al., 2011; Werling et al., 2016; Figure 2A, Supplementary Figure 3, and **Supplementary Table 4**)  Click here for additional data file
Genes (28): ADD2, CAMK2A, CARHSP1, CHD3, CHRM5, CLSTN2, DLAT, ERC2, FRMPD4, GABRA1, GABRG1, GABRG3, HLF, KAZN, KCNH7, KCNIP1, LGALSL, LGI3, LRRC8B, NAPB, NRIP3, OXCT1, PGM2L1, RAD54L, RAPGEF4, RET, RTKN2, TET2

Column: Table_4.XLSX-Neuronal_cell_type_specific-Unnamed_64
Caption: (Voineagu et al., 2011; Werling et al., 2016; Figure 2A, Supplementary Figure 3, and **Supplementary Table 4**)  Click here for additional data file
Genes (27): BCL11A, CDCA7, CENPU, CHST10, CHST15, CNKSR2, COL9A1, CREG2, DLEU7, EVI5, FOXN3, GAD1, GALNT13, GPR21, GRIK3, LMO4, MAPK4, NAPB, PIM2, PLD5, PTPRN, RCAN2, SLC12A5, SLC22A17, TAC3, TLE3, ZNF385D

Column: Table_4.XLSX-Neuronal_cell_type_specific-Unnamed_65
Caption: (Voineagu et al., 2011; Werling et al., 2016; Figure 2A, Supplementary Figure 3, and **Supplementary Table 4**)  Click here for additional data file
Genes (26): ABRACL, ARL4C, CHST1, CYB561, DLX1, DSCAM, ENC1, EXPH5, FGF1, GLS2, GRIA3, INTS7, ITPR2, KCNA6, KCND2, KIRREL1, KNTC1, PAXIP1, PCSK1N, PITPNM3, PLP1, SIDT1, SNCA, ST6GALNAC5, TMSB4X, ZBTB16

Column: Table_4.XLSX-Neuronal_cell_type_specific-Unnamed_66
Caption: (Voineagu et al., 2011; Werling et al., 2016; Figure 2A, Supplementary Figure 3, and **Supplementary Table 4**)  Click here for additional data file
Genes (27): ANKRD30BL, ANO3, CD9, CLCNKA, COL22A1, DLX2, FAM171A2, FBXL16, GINS2, GNB4, GNG3, HPCA, KCNC2, KCNK9, OSBPL3, PAM, PLK2, SCG2, SCN2A, SLC35F2, SOX4, SYT2, TFPT, TUBA4A, VWC2, YWHAB, ZEB2

Column: Table_4.XLSX-Neuronal_cell_type_specific-Unnamed_67
Caption: (Voineagu et al., 2011; Werling et al., 2016; Figure 2A, Supplementary Figure 3, and **Supplementary Table 4**)  Click here for additional data file
Genes (25): ADAM22, ARHGAP26, ATP8B1, CACNA2D3, CDC42EP3, CNKSR2, CPNE6, CPXM2, CYP46A1, DGKD, DLX6, ERC2, FAP, FRMD3, GPRIN1, HOMER1, MAOB, MTUS2, NSG2, PJA1, RFC5, TMEM130, TUBA1A, USP3, WWTR1

Column: Table_4.XLSX-Neuronal_cell_type_specific-Unnamed_68
Caption: (Voineagu et al., 2011; Werling et al., 2016; Figure 2A, Supplementary Figure 3, and **Supplementary Table 4**)  Click here for additional data file
Genes (26): ADAP1, ASPM, CEP170B, CLU, CPLX1, CPSF2, CTTNBP2, DNAJC12, DUSP26, FBXL2, GDI1, GLP1R, GLT1D1, IGF1, ING2, KCNH5, KIF21B, KRT222, NSRP1, SLC1A2, SLC22A17, SLC8A1, SORCS3, SOX4, TMEM108, UNC13A

Column: Table_4.XLSX-Neuronal_cell_type_specific-Unnamed_69
Caption: (Voineagu et al., 2011; Werling et al., 2016; Figure 2A, Supplementary Figure 3, and **Supplementary Table 4**)  Click here for additional data file
Genes (26): ABTB1, ARF3, BCL9, C1QTNF4, CAMK4, CDK5R1, CNTN4, CPT1C, CXCL14, DAB1, DNAJC27, FHOD3, GABRA4, GRIA3, GRIA4, KSR2, MCM4, NEDD4L, NPAS3, PLD3, PRKCD, RAP2A, SEZ6L, TPRG1L, TSPAN9, UNC5D

Column: Table_4.XLSX-Neuronal_cell_type_specific-Unnamed_70
Caption: (Voineagu et al., 2011; Werling et al., 2016; Figure 2A, Supplementary Figure 3, and **Supplementary Table 4**)  Click here for additional data file
Genes (27): ASIC2, ATP6V0B, CADM3, CBLN1, CCND2, CRYM, DNAJC5, DOK6, ENTPD3, FNDC9, GPD1L, GRIA3, GRIN2D, GRK5, IL1RAPL1, INPP4B, LRCH2, NEIL3, PINK1, PRUNE2, REM2, SCG2, SIAE, SKAP2, SSBP2, TRIO, TSPAN7
